Paper: PMC11183944
Gene lists read by software from the paper's tables and supplementary files (Rummagene). Names were converted to human gene symbols, whatever the organism studied; row order is not kept.

Column: HSR2-7-e2185.nxml-Table_2-Module_1
Genes (19): ANLN, ASPM, AURKA, BARD1, CCNA2, CCNB2, CCND2, CCNE2, CDK1, CDKN2C, E2F7, ENAH, HMMR, NEK2, PFKP, TOP2A, TYMS, USP21, ZWINT

Column: HSR2-7-e2185.nxml-Table_2-Module_3
Genes (5): BHLHE41, DTNA, SNAP25, SSPN, STX6

Column: HSR2-7-e2185.nxml-Table_2-Module_5
Genes (20): CCL20, CD24, CD3D, COL1A1, COL1A2, CXCL10, CXCL9, EPCAM, JAG1, LEF1, LGR5, LY75, MCAM, MGP, NPNT, SOX4, SOX9, SPP1, THBS2, VCAN
